Gene lists read by software from the paper's tables and supplementary files (Rummagene). Names were converted to human gene symbols, whatever the organism studied; row order is not kept.

Genes (10): CCL2, CCL17, CCL5, CCL28, CCL22, CCL27, CXCL8, GAPDH, TBP, CCL20
Column: v1.xml-Table_1-Gene

Paper: PMC13639160
